Paper: PMC9049695
Gene lists read by software from the paper's tables and supplementary files (Rummagene). Names were converted to human gene symbols, whatever the organism studied; row order is not kept.

Column: RA-010-C9RA09487C.nxml--Unnamed_0
Caption: The ultimate analysis and pH of the biochar are shown in **Table 2**  Composition and properties of different corn stalks biocharSS1SS2SS3SP1SP2SP3SL1SL2SL3CS1CS2CS3
Genes (7): CLSTN2, SP3, HLA-DRB1, MYOZ3, SP2, SP1, BTNL2
